Paper: PMC9582000
Gene lists read by software from the paper's tables and supplementary files (Rummagene). Names were converted to human gene symbols, whatever the organism studied; row order is not kept.

Column: 41467_2022_33943_MOESM4_ESM.xlsx-Fig_1g-Unnamed_1; 41467_2022_33943_MOESM4_ESM.xlsx-Fig_1g-Unnamed_5; 41467_2022_33943_MOESM4_ESM.xlsx-Fig_1g-Unnamed_9
Genes (19): ACTA2, ANGPT1, CD248, CDH5, DES, EDN1, ENG, FLT1, FUT4, GFAP, KLF4, MCAM, NANOG, NES, PDGFRB, PECAM1, POU5F1, SOX2, VWF

Column: 41467_2022_33943_MOESM4_ESM.xlsx-Fig_2b-Unnamed_1
Genes (14): ACTA2, CD248, CDH5, DES, ENG, FUT4, GFAP, KLF4, NANOG, PDGFRB, PECAM1, POU5F1, SOX2, VWF

Column: 41467_2022_33943_MOESM4_ESM.xlsx-Fig_6c_d-Unnamed_0
Genes (9): ACTA2, CDH5, DES, ENG, FLT1, MCAM, NANOG, PECAM1, SOX2

Column: 41467_2022_33943_MOESM4_ESM.xlsx-supp_fig_2a-Unnamed_1; 41467_2022_33943_MOESM4_ESM.xlsx-supp_fig_2a-Unnamed_8
Genes (10): ACTA2, CD248, CDH5, DES, ENG, MCAM, NES, PECAM1, SOX2, VWF
